Paper: PMC12341527
Gene lists read by software from the paper's tables and supplementary files (Rummagene). Names were converted to human gene symbols, whatever the organism studied; row order is not kept.

Column: main.nxml-Table_1-Gene
Genes (7): IREB2 CHRNA5 EXOC2 IRF4 AKAP12 RALY AARS1

Column: mmc2.xlsx-Table_S3-Unnamed_1
Genes (40): LYPD6 AGO2 DPH6 NQO1 HSPA1A TALDO1 PTPRN2 NEMF RBM25 KLF12 DDX17 SHANK3 KLF5 MMP9 LY6H AKR1C3 TXNDC11 ARPC2 PRDX1 ALDH2 SNX10 IDH2 CCDC28A AARS1 CPEB2 PACSIN3 CPEB3 NDUFS1 PACSIN1 IGF2BP3 PTBP2 ARHGDIB PCF11 DPH7 CPEB1 KLF7 ANKRD1 LY6E AKR1A1 CPSF6
